Paper: PMC11467299
Gene lists read by software from the paper's tables and supplementary files (Rummagene). Names were converted to human gene symbols, whatever the organism studied; row order is not kept.

Column: 41467_2024_53009_MOESM7_ESM.xlsx-Sheet1-Unnamed_2
Genes (281): NFE2L1, EPAS1, KLF2, MYC, ESRRA, FOXK2, E2F6, ZBTB49, GATA2, PBX2, FLI1, ATF6B, E2F7, HIF1A, ATF2, TFCP2, ZNF281, TBX5, NR2C2, TEAD3, ZSCAN26, TCF7L1, SREBF1, SOX11, CTCF, SMAD5, IRX4, HES6, FOXO3, CLOCK, NRF1, RARA, STAT6, FOXJ3, RARB, WT1, HSF2, ETV4, NFIL3, CREB3, SRF, CREB3L1, E2F2, E2F4, BACH2, JUND, THAP1, ETS2, TFEB, ZKSCAN1, TBX20, TWIST1, PKNOX2, NFATC4, NR2F1, KLF12, TCF4, IRX2, HSF1, E2F8, MYRF, NR2C1, USF1, SOX18, JUNB, NFATC2, BHLHE40, MYBL2, E2F1, SP1, RBPJ, KLF16, TCF7L2, GATA1, RFX7, UBP1, CREB5, MAFB, NFIB, MEF2D, ETV1, TAL1, E2F3, IRX5, ELF2, GMEB1, ELF4, ATF6, FOXM1, MYCN, NFATC1, TEAD2, FOXC1, KLF15, EGR1, CEBPD, TCF3, TWIST2, BATF3, ETS1, TBX3, STAT5B, CUX2, SP4, PRRX2, LEF1, STAT3, IRF3, MGA, ZNF449, THRA, MEOX1, TFAP4, CREB3L2, ARNT, KLF6, HOMEZ, MSX2, NR1D2, ZNF189, ATF3, NFAT5, PBX3, FOXP2, ERF, POU2F1, ETV5, ESRRG, PBX1, XBP1, ZNF384, TFDP1, ZNF382, IRX3, NFYB, MEF2A, HAND1, ZNF263, PROX1, IRF1, TCF21, IKZF1, PRRX1, SOX4, SOX5, SOX9, HEY1, IRX6, ZNF12, ZEB1, TFE3, NR1D1, MTF1, MEF2C, ZFP82, FOXO1, BMAL1, RFX5, ELF1, STAT2, ZNF24, MEIS3, IRF2, LMX1A, ZNF467, TBX18, MLX, ZKSCAN3, MAFK, REST, HOXB2, ZFP3, TCF12, RARG, ZNF423, YY1, E2F5, SOX12, NFYC, CEBPG, TEAD1, PITX2, NFKB2, ETV3, MEIS1, NFIX, RFX3, FOXC2, SNAI2, GATA6, STAT5A, SNAI1, ZNF821, SP3, NFE2L2, MSX1, ZNF691, ZFX, RELA, NFE2, RXRB, MITF, GATA4, HEY2, RREB1, GATA3, SREBF2, KLF7, NR2F6, ZNF35, MAX, GABPA, ZBTB7A, HES1, ERG, BCL11A, RFX1, ARID3B, SMAD4, CUX1, PKNOX1, ZFP1, SMAD3, FOXN2, EBF1, ETV6, NFIA, HAND2, MEIS2, NR2F2, CEBPB, FOS, ATF4, ARID3A, BACH1, GLIS2, STAT1, TCF7, RORA, SHOX2, RXRA, ZBTB33, GATA5, FOXJ2, SOX7, DDIT3, MAFG, GLI3, ZNF317, NFYA, CREB1, NKX2-5, NFATC3, ELK1, HINFP, ZSCAN22, HLX, KLF11, KLF13, BATF, ATF1, NR4A1, NFIC, YBX1, ELK3, IRF5, IRF9, USF2, ISL1, TEF, BHLHE41, SOX6, FOXP1, CREM, TBP, NFKB1, SMAD2, MYOG, JUN, NR3C1, ELK4
